Source: Rummagene, which extracts columns of genes from supplementary tables. Genes are given as human symbols even where the study used another organism, and not in the table's order.

Genes (72): ACTN2 ADAMTSL3 AGBL2 AGO2 AGT ALPK3 ARHGAP27 ARL17B ASTL BCAS3 C1QTNF4 CAMK2G CASQ2 CDKN1A CELF1 CEP68 CLCN6 CMSS1 CRHR1 DERL3 EFNA1 ERBB2 ETS1 FES FGFR3 FILIP1L FNBP4 GATA4 GOSR2 HOXA9 HSPB7 IGF1R KANSL1 MAPRE2 MAPT MITF MSRA MTCH2 MTHFR MUC1 MYBPC3 MYOZ1 NDST2 NDUFS3 NMB NPPA NSF NUP160 PGAP3 PLEKHM1 POFUT4 PRDM16 PSMC3 PTK2 RAB1A RAPSN SEC11A SEC24C SLC39A13 SLX4IP SMARCB1 SPI1 SPPL2C STH SYNPO2L THBS3 TKT WDR73 WNT3 ZNF592 ZSCAN2 ZSWIM8
Column: 41467_2023_43771_MOESM13_ESM.xlsx-Supplementary_Data_10-Unnamed_2
Caption: for end diastole and end systole, respectively, (mean χ2 statistics, P < 2.64 × **10**)  Supplementary Data 10

Genes (73): ACTN2 ADAMTSL3 ADRA2B AGBL2 AGO2 AGT ALPK3 ARHGAP27 ARL17B ASTL BCAS3 C1QTNF4 CAMK2G CASQ2 CDKN1A CELF1 CEP68 CLCN6 CMSS1 CRHR1 DERL3 EFNA1 ERBB2 ETS1 FES FGFR3 FILIP1L FNBP4 GATA4 GOSR2 HOXA9 HSPB7 IGF1R KANSL1 MAPRE2 MAPT MITF MSRA MTCH2 MTHFR MUC1 MYBPC3 MYOZ1 NDST2 NDUFS3 NMB NPPA NSF NUP160 PGAP3 PLEKHM1 POFUT4 PRDM16 PSMC3 PTK2 RAB1A RAPSN SEC11A SEC24C SLC39A13 SLX4IP SMARCB1 SPI1 SPPL2C STH SYNPO2L THBS3 TKT WDR73 WNT3 ZNF592 ZSCAN2 ZSWIM8
Column: 41467_2023_43771_MOESM13_ESM.xlsx-Supplementary_Data_10-Unnamed_11
Caption: for end diastole and end systole, respectively, (mean χ2 statistics, P < 2.64 × **10**)  Supplementary Data 10

Genes (37): ALPK3 ARL17B ATP2B1 BAG3 BCAS3 CAPN9 CASQ2 CDKN1A CEP68 CLCN6 CTAGE1 ERI1 FGF5 GOSR2 HCRTR2 HSPA4 IGF1R MAPRE2 MAPT MITF MTHFR MUC1 MYO18B PARP16 POC1B-GALNT4 PRDM16 PTK2 RPRML SEC11A SLX4IP SMARCB1 SMTN SPI1 SYNPO2L TEX48 XPO7 ZNF592
Column: 41467_2023_43771_MOESM4_ESM.xlsx-Supplementary_Data_1-Unnamed_11
Caption: basis for variation in myocardial wall thickness, we performed a series of GWAS on **1**  Supplementary Data 1

Genes (84): ACP2 ACTR2 ADAM15 ADAMTSL3 AGAP5 AGT AGTRAP ALPK3 ARHGAP27 ARL17A ARL17B ATP6V1G1 BIN3 BNIP1 C18orf21 C1QTNF4 C1orf198 CAPN9 CASQ2 CDC27 CEP68 CFAP70 CLCN6 CLDN23 DCST2 DMTN DNAJC9 DRICH1 ECD EFNA1 EFNA3 ENTREP3 FOLH1 FRMD4B GALNT4 GBA1 GOLGA6L4 IGF1R ITGB3 KANSL1 LRRC37A LRRC37A2 MADD MAPRE2 MAPT MFHAS1 MMP11 MRPL10 MRPS16 MTCH2 MTSS1 MUC1 MYL4 MYOZ1 NDUFS3 NKX2-5 NMB NPPA NPPB NSF NUDT13 PLAU PLEKHM1 POC1B POFUT4 PTPRJ RAPSN RIT1 SACK1B SEC24C SLC39A13 SMARCB1 SNX11 SQLE SYNPO2L THBS3 VEGFC VPREB3 WDR73 WNT3 WNT9B ZNF24 ZNF396 ZNF592
Column: 41467_2023_43771_MOESM6_ESM.xlsx-Supplementary_Data_3-Unnamed_2; 41467_2023_43771_MOESM6_ESM.xlsx-Supplementary_Data_3-Unnamed_3
Caption: analysis of the discovery GWAS summary statistics, for end diastole and end systole, respectively, **3**  Supplementary Data 3

Genes (85): ACP2 ACTR2 ADAM15 ADAMTSL3 AGAP5 AGT AGTRAP ALPK3 ARHGAP27 ARL17A ARL17B ATP6V1G1 BIN3 BNIP1 C18orf21 C1QTNF4 C1orf198 CAPN9 CASQ2 CDC27 CEP68 CFAP70 CLCN6 CLDN23 DCST2 DMTN DNAJC9 DRICH1 ECD EFNA1 EFNA3 ENTREP3 FNDC3A FOLH1 FRMD4B GALNT4 GBA1 GOLGA6L4 IGF1R ITGB3 KANSL1 LRRC37A LRRC37A2 MADD MAPRE2 MAPT MFHAS1 MMP11 MRPL10 MRPS16 MTCH2 MTSS1 MUC1 MYL4 MYOZ1 NDUFS3 NKX2-5 NMB NPPA NPPB NSF NUDT13 PLAU PLEKHM1 POC1B POFUT4 PTPRJ RAPSN RIT1 SACK1B SEC24C SLC39A13 SMARCB1 SNX11 SQLE SYNPO2L THBS3 VEGFC VPREB3 WDR73 WNT3 WNT9B ZNF24 ZNF396 ZNF592
Column: 41467_2023_43771_MOESM6_ESM.xlsx-Supplementary_Data_3-Unnamed_10
Caption: analysis of the discovery GWAS summary statistics, for end diastole and end systole, respectively, **3**  Supplementary Data 3

Genes (150): ACP2 ACTN2 ACTR2 ADAM15 ADAMTSL3 ADCY5 ADRA2B AGAP5 AGBL2 AGO2 AGT AGTRAP ALPK3 ARHGAP27 ARL17A ARL17B ASTL ATP2B1 ATP6V1G1 BAG3 BCAS3 BIN3 BMP8A BNIP1 C18orf21 C1QTNF4 C1orf198 CAMK2G CAPN9 CASQ2 CDC27 CDKN1A CELF1 CEP68 CFAP70 CLCN6 CLCNKA CLDN23 CMSS1 CRHR1 CTAGE1 DCST2 DERL3 DMTN DNAJC4 DNAJC9 DRICH1 ECD EFNA1 EFNA3 ENTREP3 ERBB2 ERI1 ETS1 FAM89B FDFT1 FES FGF5 FGFR3 FILIP1L FNBP4 FOLH1 FRMD4B GALNT4 GATA4 GBA1 GOLGA6L4 GOSR2 HCRTR2 HOXA9 HSPA4 HSPB7 IGF1R ITGB3 KANSL1 LRRC37A LRRC37A2 MADD MAPRE2 MAPT MFHAS1 MITF MMP11 MRPL10 MRPS16 MSRA MTCH2 MTHFR MTSS1 MUC1 MYBPC3 MYL4 MYO18B MYOZ1 NCR3LG1 NDST2 NDUFS3 NKX2-5 NMB NPPA NPPB NSF NUDT13 NUP160 PARP16 PDZRN3 PGAP3 PHACTR1 PLAU PLEKHM1 PNMT POC1B POC1B-GALNT4 POFUT4 PRDM16 PSMC3 PTK2 PTPRJ RAB1A RAPSN RIT1 RPRML SACK1B SEC11A SEC24C SLC39A13 SLX4IP SMARCB1 SMTN SNX11 SPATS2L SPI1 SPPL2C SQLE STH SYNPO2L TEX48 THBS3 TKT VEGFC VPREB3 WDR73 WNT3 WNT9B XPO7 ZNF24 ZNF396 ZNF592 ZSCAN2 ZSWIM8
Column: 41467_2023_43771_MOESM14_ESM.xlsx-Supplementary_Data_11-Unnamed_2
Caption: genes at end systole and 95 candidate genes at end diastole, respectively (Supplementary Data **11**)  Supplementary Data 11

Paper: PMC10689443
